Paper: PMC2688376
Source: Rummagene, which extracts columns of genes from supplementary tables. Genes are given as human symbols even where the study used another organism, and not in the table's order.

Column: bmi-03-253.nxml--MicroRNA_machinery-associated_genes_median_normalized_expression_units
Caption: level was seen in CA with K-ras mutation when compared to wild type K-ras (**Table 3**)  MicroRNA machinery genes change with BRAF, K-ras mutations and Microsatellite Instability (MSI) status of CADICER1EIF2C2PRKRATNRC6BSND1DDX20Sample, nStudy
Genes (5): AGO1 DICER1 AGO2 SND1 PRKRA

Column: bmi-03-253.nxml--MicroRNA_machinery-associated_gene_median_normalized_expression_units
Genes (6): PRKRA AGO2 DDX20 SND1 DICER1 TNRC6B
